Paper: PMC11101681 (part 22 of 25)
Source: Rummagene, which extracts columns of genes from supplementary tables. Genes are given as human symbols even where the study used another organism, and not in the table's order.

Column: mmc12.xlsx-SAINT_NT_Analysis_CHAF1B_vs_GFP-PreyGene
Genes (687): PSAT1 AAAS NUP210 CDK1 TMEM43 PRCC EIF3B RPS11 ZC3H14 SLC25A11 CDC5L NOC3L CLIC1 SUGP2 SLC16A1 NOP14 RUVBL1 NOLC1 HNRNPA2B1 SFXN1 TP53 POLR1B HNRNPL H1-2 NUP50 DENND4A ZGRF1 TPX2 RPS5 RPL37A ABCE1 PSPC1 MAGOHB SF3B1 KIF23 HNRNPH1 HNRNPC EBP COPS3 DDX17 ACO2 DRG1 GAPDH PRMT5 EPG5 EIF3D CYCS PHGDH MTA1 RPS20 COPA AIFM1 DVL1 MDH1 BRIX1 EPHX1 HMGB1 SHMT2 HM13 AHSA1 RPS14 PRDX1 BCAP31 RPN2 PITPNB ZSWIM8 DDX6 ATP5MK VRK1 ERCC5 EXOSC9 PSME3 NVL CBLL1 ACACA API5 FANCI KMT2A GPKOW ZC3H11A DHX38 PTPMT1 MAT2A SRRM2 ZNF638 SNRPE RPS18 FHL1 SSB EEF1A1 RPL3 INPPL1 PGD STAT5B RPL17 INTS12 TAF9B DCXR TAGLN2 MCM7 RACK1 RECQL RIF1 ATP5MG RRP1B ARF1 ILF2 TUBB PKM NUDC CAD SON NOL8 EIF4A1 PFN1 CENPV DARS1 HSP90AA1 PFKL SSRP1 ZMPSTE24 ANO1 WBP11 TOX4 DYNLL1 NUDT21 BLTP3A LMAN2 VDAC1 ACIN1 PDCD4 ATP2A2 HNRNPR DLD PFKP ACTN4 SNRPD1 RPL11 RARS1 UBA1 TECR KNOP1 RAB7A RPL12 CDK13 RPL18 NOP58 SLC25A13 AHCTF1 HNRNPU NPM1 PSMC1 APMAP NOC2L YEATS2 BYSL WDR70 EIF3E ATAD3A MRTO4 IPO5 ADH5 H2AZ2 TP53BP1 KHDRBS1 NARS1 NUDT19 ATP5PB ELAVL1 HNRNPA1 BLMH NUP153 SCIN RCC1 CSNK2A1 RPL29 MED1 GATAD2B PRPF8 DKC1 VDAC2 RPL26 PSMD8 VARS1 ECI1 RUVBL2 PSMD12 GPI DVL2 BCS1L ZW10 TXNL1 XRN2 EIF3C SPCS2 IGF2BP1 PWP2 NAT10 RAB6A HSD17B12 HSD17B4 RPS4X DHX9 RAC1 GNA13 LBR CHAF1A HNRNPM L3MBTL3 TOP2A CFDP1 CCT5 LARS2 RPL7L1 RPL38 CHAMP1 WDR43 ANXA2 MATR3 MCCC1 H1-4 SURF4 ADSL LARS1 TBL3 EMSY LUC7L3 TFAM RPS8 GFPT1 RPL19 BAZ1B CADPS2 RAB11B COX6C GOT2 PCBP1 PSIP1 EMG1 CYB5R3 XPO1 PPP1CC PARP1 KIF4A EIF2S3 HTATSF1 TAF7 SPEN CACYBP RPS9 DNAJB1 IST1 H2BC15 MTREX RBMX RPL24 S100A8 MYH9 MACROH2A2 HDGFL2 MAP4 AIMP2 GNL2 PREX1 DHX15 DNAH3 VDAC3 SHROOM3 HSPA1B MRE11 MYH14 PPM1G CAND1 U2SURP RPS25 THAP4 PIAS2 AHCY RPL4 RPS23 RPRD2 RPL9 HDAC2 FKBP5 MYH10 MACROH2A1 BSG KRI1 RPS27 RPS17 CDCA2 SUPT5H SNRPA1 CCNT1 SEC22B HAT1 ALDH7A1 RABGEF1 SNRPD3 ZNF384 RPL5 EEF1G ACLY PPP1CA GTPBP4 RPS24 PSMB5 ALDOA RPL35 SMU1 PPP2R1A CROCC RPA1 MYBBP1A TMPO PGAM5 NONO SAP30BP APBB1 GTF2A1 PHB2 RPL13A ANXA5 DPYSL5 H4C1 HP1BP3 IARS1 FKBP8 TMEM33 RAB5C PPP1R10 AGAP3 RAB1B CCDC22 ABL2 NUCLEOLIN SET HMGB3 TUFM CBX5 KPNA2 VWA8 TRAP1 BCLAF1 CUL2 ALDH18A1 PTGFRN ATP5F1B NACA ZFR PSMB2 CLTC KIF5B RPL23 RPS16 DDX18 FDPS RBM42 DDX39A RPL8 MFAP1 KPNB1 FBL SYNCRIP TIMM44 RPL30 DDX21 DNASE2B TTC28 DDX55 RPL6 UQCRC2 TOP1 PTGDS PDIA4 GCN1 SRSF11 DDX27 SLC25A5 ELOB RPL7 EEF1E1 GPATCH4 SNW1 PSMD4 DARS2 MCM5 XPO5 LIN54 CHD8 RPL14 ATP5F1A NUP93 MCM2 PSMD6 ILF3 ASF1B VAPA TMED10 NELFA PRC1 RPS15A KARS1 HBB UTP14A FUS DYNC1H1 RBM10 TARS1 RPS13 EIF3M ZNF207 ABI3BP FLII MGA KDM3B ALDH3A2 STMN1 FIP1L1 RPLP0 H1-10 UBA2 CCT3 TAF9 RPS10 SRP14 MAZ LCP1 CD2BP2 SAFB ZBTB33 YBX1 HNRNPK CCT6A DDOST THOC2 EIF3A ENO1 DVL3 NASP RPSA PSMD3 CRACD LRIF1 CBX1 KHSRP SLC25A6 FEN1 AP1M1 THRAP3 RBL1 ANAPC5 HSP90AB1 ATAD5 EEF1A2 FTO PTBP1 AMBP RAB14 CCT8 SFPQ EEF2 ZNF536 PPIA MTHFD1 HACD3 PSMA7 ZC3H18 SUB1 RPL36 LDHA NR2F2 MDC1 RAB10 ZNF318 NSUN4 LRPPRC WDR75 DEK HSPA8 RPN1 RCC2 EXOSC10 ATP5MF AZGP1 CKB RPL27A PCNP NCOR1 RPS19 RAB2A JAGN1 DSP PPIB PHF3 FLNA COX4I1 STAG2 FAM3C AHNAK KDSR XRCC5 RBBP7 CPSF6 DNTTIP2 NOP56 RPL21 PES1 SALL2 GART NIFK PPP2CA NAA15 NOL6 FTSJ3 SART3 RPL18A PAICS ADAR HNRNPAB RPS3A LDHB MDH2 WAPL RAN GTF2I ADNP RPL23A EIF5A ESYT1 SMARCA5 ICE1 CMYA5 RPL15 MTCH2 AGK APEX1 HK1 TCP1 TWF1 PRKDC SUPT16H PDS5A HCFC1 CPNE3 NSFL1C CHAF1B RPL28 CDIPT RTN3 RPP40 RBM39 SNRNP200 PSMB1 EIF3L CCT2 SMC3 PGK1 IK RPS6 BBX CANX RBM25 ABCC5 SF3B2 EIF4A3 TOP2B PCBP2 SNRPD2 TKT RBM27 POLR3D PRPF4 HPRT1 MDN1 SYNE2 GDI2 ATP1A1 RALY XRCC6 IPO9 PPP4R3A KCNJ12 PLD3 RPS2 POLD3 CCAR2 MSN MICAL3 EFTUD2 PRPS1 CCT4 MOGS CCT7 RPS3 HERC2 TSHZ3 RPL27 SNRPB NOP2 RBM17 PPIL1 SART1 TP53BP2 USP47 RPL13 TRIM28 NNT FASN GANAB SAFB2 EBNA1BP2 RBBP6 ASNS DDX5 JUP ABTB2 PSMD13 CISD2 PCCA MYO1B CKMT1A SND1 H1-3 OBI1 TCOF1 CSE1L CISD1 TALDO1 MCM3 YARS1 HNRNPA3 PMS2 RPL10A PYGM STXBP1 PLS3 NSUN2 YARS2 ABI1 USP7 RPL7A LAS1L SUGT1 HNRNPA0 SERBP1 MCM4 SKIDA1 LRRC59 KNL1 DSG1 VIM VPS13C SAR1A ILKAP HMGN2 MT-CO2 SLC25A1 U2AF2 CCDC47 DNAH11 DDX39B RPS7 EPRS1 RSL1D1 BTN1A1 RPL31 ZFYVE16 CHERP PRMT1 MKI67 PC HNRNPF ACTR2 KPRP SF3A1 SF3B3 CPSF7 DDX42 KIF20B SLC25A3 DIDO1 PRDX6 IFIT5 SMCHD1 PAF1 YWHAZ

Column: mmc12.xlsx-SAINT_NT_Analysis_CHAF1B_vs_GFP-HEK293FT_Control_selection; mmc12.xlsx-SAINT_NT_Analysis_CHAF1B_vs_NLS-HEK293FT_Control_selection
Genes (31): HBB TAF9 DVL3 RBM27 BCLAF1 NPM1 CBX1 SF3B2 NONO HCFC1 NELFA DVL2 NUCLEOLIN CD2BP2 NACA TCOF1 TXNL1 PSPC1 PCNP TOX4 CHAF1B AHCTF1 CHAF1A LPL NSFL1C MKI67 NUDC THRAP3 AMBP WDR70 NASP

Column: mmc12.xlsx-PROSTAR_CHAF1B_HU_filter_Log2FC-Protein_Name
Genes (723): ELAVL1 CDK1 SNRPD3 STEEP1 CUL2 U2SURP NSUN2 LBR SUB1 WDR75 NOLC1 CCT2 PFKP HAT1 MYH11 JUP MTREX BRIX1 ADH5 THAP4 WDR43 FUS RPL7A MCM4 ECI1 ATP5F1C HNRNPU FTO KNOP1 RPS23 FDPS NAA15 APEX1 ACIN1 RPS25 RAN ACTN4 BAZ1B NOC3L ANXA5 ZFR ZMPSTE24 TBL3 NME1-NME2 NOL6 RPL15 RTN3 DLD RALY VAPA RPS17 DSP PFKL UBA2 SUPT16H FAM3C LRPPRC TALDO1 HSPA1A DNM2 NOP2 PWP2 RECQL GANAB TAGLN2 LMAN2 NVL SLTM VWA8 MIF ABCE1 DVL1 NUCLEOLIN API5 EIF4A3 CSE1L LPL RBM10 HSD17B4 COPA SFPQ ALDH7A1 HBB RPLP0 CYCS SPTBN1 VPS26A ZGRF1 ARCN1 KPRP SAP30BP PSMB2 JAGN1 ADAR NCOR1 PDCD4 PIAS2 YBX1 AGPS TRAP1 EP400 HNRNPM KIF21A TUFM POLR1A ZNF318 CCT6A ZC3H14 RPS26 SMU1 NUP50 CROCC CCAR2 GPI RPS14 SFXN4 PLS3 CPSF6 PRMT1 RPL35A RAB10 PPP2R1A PREX1 TPX2 RPS5 AFDN PSMB1 SUGP1 AMBP RPS16 TAF15 RPL26 RBM25 GNL2 PRC1 CCT8 MAT2A UBA1 ALDH18A1 ENO1 FBLL1 WIZ TUBB RBBP6 TIMM44 DDX55 PSMD12 EBP DSG1 RACK1 NUP153 LAS1L SMC3 MYBBP1A POLR3C GCN1 ZBTB33 FLNA PGAM1 KMT2A KIF5B MGA RAC1 RPL17 CCNT1 RPA1 TPP2 PPP1CA GTF2F2 SNRPE AIFM1 RPS6 YEATS2 HNRNPF GOT2 HNRNPA3 NOP58 NBN CBX5 YWHAZ ERCC6 ZNF638 VRK1 ARF4 MTCH2 MAP2K2 SON ACACA ANAPC5 RPS2 ILKAP ZNF451 IARS1 PCNP CWC27 RCC1 KDM3B MTF2 EPHX1 PES1 PPIB COX15 RPS24 PRPS1 LUC7L3 SNW1 MCM2 ATAD3A TOMM22 EEF1E1 MRE11 NDUFB9 RSL1D1 SLC25A3 CDC73 RAB5C DHX38 CORO1C PRDX1 DKC1 EEF1A2 EPB41L3 WDR70 TMEM43 MCM5 LARP7 DYNLL1 ALDH3A2 DDX39B CPNE3 TRIM28 UBE2S BBX LGALS7 SNRPB SAR1A WRNIP1 RPL35 NUDC LIN54 HNRNPA0 APMAP GTPBP4 RBM17 NAE1 RPS18 TMTC3 EIF4A1 ADNP ATP5F1A KMT2D POLR3D RPS13 LCP1 XPO1 CKMT1A EIF3C DDX42 NOP14 CLTC PPP2CA EXOSC9 RPL4 SUGT1 EIF3A PRKACA KARS1 DDX18 PITPNB AGAP3 SERBP1 HP1BP3 SLC16A1 NACA EIF3B BCLAF1 CMYA5 KDELR2 SEC22B TCP1 ASF1B HNRNPC ADSL WAPL NARS1 ATP5PB GATAD2B FEN1 SUGP2 RPS3 CCDC47 CHD7 RPGRIP1L SURF6 GPKOW DDX3X FKBP5 SAFB PTBP1 DEK MDH2 ATP5PO RUVBL1 SNRPA1 DARS1 DIDO1 DRG1 ATP5MG HDAC2 PAICS EIF3E ILF2 S100A3 SNRPD2 XRN2 TMCO1 PPP2R2A RPS7 EBNA1BP2 NONO ERCC5 HMGB1 CAD CCT5 PSMD3 PGD PSPC1 TMEM97 PPM1G SRSF11 SF3B6 FIP1L1 RPS15A SMCHD1 SLC25A1 MYO1B RAB7A CBX1 PSME3 HNRNPH1 CFAP91 RPS8 H1-4 EIF5B ATP1A1 RPL8 LDHB TOP2A AHCY YARS2 MYH10 NELFA SFXN1 RPL3 PGAM5 MTHFD1 VDAC3 PSMC1 L3MBTL3 KHDRBS1 TOP1 RPL28 ATP5F1B RPL13A EXOSC10 DNAJB1 AIMP2 ACTR2 GTF2I STAG2 SRSF3 GAPDH DDHD1 LRRC59 SND1 DYNC1H1 ACLY TMEM33 HNRNPA2B1 HSP90AB1 NUP210 MRTO4 EIF4G1 TRIR ANXA2 RNF168 PRCC TOX4 EMG1 SNRNP200 MROH8 AP1M1 HCFC1 POLR1B BYSL VIM ITPR3 PARP1 BLMH DHX9 MED1 TKT RAB14 RPL23 HELLS PPIA PHGDH PYCR2 STMN1 CISD2 YARS1 HACD3 ARF3 ZNF217 SF3B3 RIF1 PSMA7 HNRNPA1 RBMX NPM1 TAF9B LRIF1 CHD4 TAOK1 MACROH2A1 LDHA PHF3 MDC1 RPL10A SALL2 SUPT5H CTNNA1 MATR3 SHPRH NUDT21 APBB1 PLD3 RUVBL2 DCXR PCBP1 RPL38 UTP6 SEC63 TMPO SF3B2 RPL9 SHMT2 RAB6A MCM3 CISD1 BCCIP NUDT19 GART SF3A1 RHEB RPL27 PPIL1 HNRNPD SLC25A6 OGT ZNF384 DCDC1 SNRPD1 SLC25A13 PSMD8 DDX21 TMED10 IK DDOST MCCC1 H1-10 PHB2 PRKDC TECR BRCA1 TPI1 PSAT1 KHSRP TP53 ELOB THRAP3 RPL23A ELAC2 KMT2C RPL30 ATAD5 MED14 ATP2A2 PC TCOF1 SDAD1 ILF3 MCM7 CDIPT RPL18 LTN1 RPL7 CFDP1 RPS4X SLC25A5 RPL21 POLD3 GPATCH4 DDX27 KPNA2 CKAP4 RPS27 ZNF207 IQGAP1 DHX16 RPL31 MSH6 THOC2 CDK13 EIF3D TAF9 SF3B1 EPRS1 NAT10 RPL7L1 FLII XRCC5 CDC5L TP53BP1 CYB5R3 MT-CO2 PRRC2B LSM4 CHAMP1 CAND1 DNTTIP2 AHSA1 GTF2A1 VDAC2 NUP62 EIF2S3 FANCI LEMD3 SYNGAP1 RPL19 NCAPH MKI67 HNRNPR IPO5 TIMELESS PCCA SYNCRIP DDX17 USP39 GNA13 EEF1A1 RPL22 BCS1L PFN1 TARS1 RPL24 EMSY SSRP1 OBI1 RBM27 AAAS NOC2L RPN1 PPP1R10 ATP5MK MDH1 CCT4 RPL18A LARS1 AHCTF1 S100A8 KIF22 PSIP1 MSN QRICH1 BCAP31 NSUN4 TWF1 FASN RPS3A RPS19 CCT7 EEF1G ZNF536 H4C1 SART3 IGF2BP1 POP1 ALDOA PSMD6 EEF2 EMC1 CENPV EIF5A HNRNPAB NOL8 ZNF629 HSPA8 TRIP11 CHAF1B PSMD4 PDIA4 GDI2 AGK RPL14 CPSF7 VARS1 TUBB4A CD2BP2 EIF3L NOP56 SLC25A11 NUP107 FHL1 NASP SMARCA5 ATP1B1 SRP14 FTSJ3 DHX15 HM13 RPL32 HPRT1 ZW10 HNRNPUL1 RCC2 NUP93 WBP11 XRCC6 MTA1 DDX6 KRI1 MACROH2A2 SAFB2 HMGB3 MCM3AP MYH9 HSD17B12 FBL RPL6 MAP7D3 UQCRC2 NIFK PRDX6 TXNL1 SET SART1 RRP1B RPL37A SSB RPS20 RPSA RBM39 VDAC1 RPN2 PAF1 RAB1B HMGN2 H2AZ2 RPS10 RPL27A KPNB1 SAAL1 RPL12 NNT RPL29 COX4I1 IMP3 ANO5 H1-2 BSG TASOR2 CACYBP DVL2 U2AF2 PUS3 ASNS HNRNPL PARP2 EIF3M RPL5 RPS11 DDX5 RPL36 RPL13 CAMK2D RARS1 CHD8 RPS9 LRRIQ1 ZC3H11A UTP14A HDGFL2 KIF23 PRPF4 PPP1CC PGK1 PABPC1 CHERP ACO2 RPL11 SURF4 CDCA2 HSP90AA1 DVL3 CANX PRPF8 MAZ COX6C PKM TMEM14C DARS2 COPS3 GYS1 PRMT5 ZNF507 DDX39A CKB CHAF1A RPRD2 HNRNPK NSFL1C KNL1

Column: mmc13.xlsx-SAINT_NT_SSRP1_vs_HEK293-Prey; mmc13.xlsx-SAINT_NT_Analysis_SSRP1_vs_NLS-Prey; mmc13.xlsx-SAINT_SSRP1_NT_Results_interact-Prey
Genes (1455): ATP5MK COPG2 ZFYVE16 DRG2 CCDC22 PFN1 LYZ GPATCH4 VWA8 NFRKB PIK3C3 TUBB EPHX1 TMEM43 EPRS1 CYB5R3 EMC1 OAT HSPH1 PSAT1 JUN SETX TOX4 HNRNPC OCIAD1 UTP25 PCNP FAM162A HP1BP3 RBM27 AHSA1 ATP5F1C KDELR1 PPP2CA SRP54 VAT1 GTPBP1 PITPNB NCBP1 API5 ENO1 RPS15A CMBL RBM17 NBN ZRANB2 NSRP1 ING3 TOP2A RFC3 RPL6 ASCC3 MGA KMT2A PSME1 DNAJA3 VDAC3 PFKL APMAP PA2G4 MLLT6 RAB9A PRDX1 NKAP LBR PRPF38A RAD51AP1 ERLIN2 KPNA3 SFXN4 DDX42 PFKM ATAD5 HM13 RPS8 SART1 AGPS VARS1 NUP153 MTA1 RRS1 NVL NUCKS1 NDUFS2 EDC4 HNRNPA0 SRPRB PYGL U2SURP PKN2 MTA2 CARM1 DCPH1 ZNF280D FAF2 VTA1 SEC24B FASTKD2 ANKRD11 HMGB1 SCML2 SRSF3 KPNA2 IGF2BP3 CDC73 RPL18 MRPS27 CISD1 CWC27 SAP30BP DNM1L GNL1 USP24 WRNIP1 MSH6 CDK13 CCT5 AFDN PRMT5 METTL1 DDX21 ATP2A2 SALL2 POLE LETM1 SF3B2 RPL19 SLC25A4 AURKB EIF2S2 PCMT1 YWHAZ EIF4G2 CAD CRNKL1 PSMD7 EEF1A2 ATP5MG NAXE USP10 MPDU1 SPTBN1 CPSF6 CDK12 PRPF31 CDK1 ATIC MFAP1 ACSL3 NDUFS7 MAPK13 IFIT5 HSPA4 IMMT FARSB TOP1 HDGFL2 XRCC4 GLYR1 UNC45A ME2 ZNF146 MRTO4 DVL2 CFAP91 CENPC UQCRC2 MECP2 RPS26 KARS1 MDH1 BTAF1 SCAF11 VCL NDUFA9 CTR9 PARP1 HLCS CALML5 FARSA EIF3F SEC22B MCMBP GPKOW NUDT19 EIF3A CCT2 DHX9 TMCO1 PREX1 VPS51 G6PD PPIA TRAPPC3 ALDH2 ERO1B RPA1 YTHDF2 COL27A1 WIZ TMED9 THOC2 IPO9 NOP58 RPL30 UTP14A RDX BABAM2 USP39 RP9 KIF20B MTCH1 ATR CLINT1 MTREX PAXBP1 SMCHD1 THRAP3 SEC23B POLD3 PSMB5 DNM2 LPL POGZ UTP20 RANBP3 RAB3GAP2 OBI1 RPS6 SNX6 FAM50A TRIM25 ACIN1 CDC5L AP2A1 CHD1 OGFOD1 PNO1 LUC7L3 ANXA7 DYNC1LI2 ATP6V0D1 TEX30 RPL7 PDS5B NCKAP1 SEC63 IPO5 RARS1 ESS2 SCAF1 FLNC TECR NUP214 PRKDC PUS1 PITRM1 TRIM28 MAP2K1 PC APOO RBM15 EIF3B RNH1 SMC1A PHIP MPG PRPF6 SRRM1 NUDC PRCC NUCLEOLIN GOT2 INPPL1 RBM6 PKM RBM28 NAA15 RRP1 HLA-A RALY NCOR1 BAZ1B PSPC1 ERCC1 BROX HNRNPH1 DYNC1H1 EMC4 NOP14 GPATCH1 ARF5 CAPN1 UBLCP1 SURF4 FLNA GTF2F1 ATP5PB DDX18 PGRMC2 GTSE1 CHCHD2 PIAS2 RPL5 DARS2 LYAR PPP1CB SLFN11 PRPF40A SUB1 LCP1 RBMX EIF3G IPO4 TOR1AIP1 ZC3H14 ACADVL AP2A2 PSMD8 PGAM1 XRCC6 ADNP RPS2 FAM3C OPA1 SEC31A WDR75 ALDH5A1 MACROH2A1 TELO2 ZNF318 CBX3 CACYBP UBE2M CBX1 TERF2 COASY PCYOX1 BRIP1 PPP5C CTPS1 NT5DC1 CMAS CLASP2 FIP1L1 BYSL HARS1 TAF9 RAB1A ADH5 CDIPT NSD1 PAPOLA MCM4 XPNPEP1 SNRPA NUP93 ASNS SNF8 COPS2 MOB1B TARDBP HSP90AA1 EIF3K ATRX IRS4 CCT8 HACD3 PLS3 RPS15 ATXN2L RPS9 BRI3BP CCT7 TCP1 GHITM DDX23 CTNNA1 RAB14 PTPN1 ACTR3 GNL2 ZNF250 SCFD1 CPT2 HNRNPR COPS5 EIF3E ATAD3A UBN2 RDH11 CDK4 POLR2B CAMK2D IDH2 CBS JUP PDIA4 YBX1 POLA1 ATP1A1 LIG3 UBA2 NOL8 HK2 PPP1CA PINX1 SMC3 NOL11 RPS11 PRPF4 MRE11 DDX39A PUM3 CDC42BPA ARPC1A EPB41L2 PAICS SLC38A2 ZC3H11A AHCYL1 NHP2 AIMP2 HSPA8 PGM1 DVL3 NDUFA13 RBM14 RBM25 NSF COXFA4 EXOSC10 GABPA CBX2 PSMB1 TWF1 PCCA SNRPB NFATC2IP CAPNS1 YKT6 DDX20 TNPO1 PSME2 SF3A1 RFC2 RFC5 HNRNPK SLC1A5 CAPZA2 EIF3D SORD NSMCE1 RPP30 TMEM33 L3MBTL3 RPL31 PPP1CC KIF3A SF3A3 ARPC2 RHOA NOC2L ASPH EPB41L3 DDX41 CHD2 SEC11A PSMD12 SMARCA5 FANCI WDR46 FUS EXOSC9 HACL2 EHMT1 ETF1 NELFB PDCD4 KRI1 ATP5PO MTDH PRMT1 VCP ILF3 RNPS1 TUFM ITPR3 NOL10 PLRG1 H2AZ2 RAB29 SEH1L NIPSNAP1 FBLL1 MOGS LMAN2 MORC2 ADSS2 RPL22 DDX10 MCM5 SLU7 TM9SF4 ALKBH5 TUBGCP2 PTBP1 RNPEP PTRH2 DDRGK1 CDK2 VDAC2 BRIX1 LEMD3 CBLL1 NOP56 QTRT2 ATP5MF NUP50 HAT1 THUMPD1 NCAPH FDFT1 RPS3A PHF3 ZNF207 AAR2 MTCH2 NARS1 DAD1 FLNB SHMT2 DYNC1LI1 RBBP7 CLPP TIMM23 CFDP1 PGM2 ERO1A PRRC2B NPEPPS CPVL SRPRA RCC2 RAB8A ARID1A APEX1 BZW2 SF3B3 RRP15 STAG2 GAPVD1 ARF3 RPS3 PLCG1 JPT1 PSMC2 SMARCA2 PRPF3 CKAP4 COPB1 REEP5 VPS35 TMPO CHD4 SNRPA1 G3BP1 TBL3 COIL SRSF5 PHB1 TMX1 SMU1 ARF4 IQGAP2 RBM4 PDCD10 LSS LAMP1 EIF2B1 EMD MLEC SLC16A1 ECPAS RANBP2 RRP1B DDX27 ANXA2 TNPO3 ATP1B3 RPL15 RAB21 YTHDC2 RPL9 FXR2 NUP133 TAF15 ORC2 CPNE3 XRN2 RPL18A RECQL RBM20 UBAP2L ZNF280C COPA IPO7 ZW10 BCS1L GSPT1 PPIB TUBB4A CNN3 PCBP1 MKI67 GTF2A1 TAGLN2 ASS1 POM121C CUL4B ZMPSTE24 GTF2I KPNA6 PRPF8 BOD1L1 SNW1 SUMO1 CDK5 BOP1 SNX1 PGD RPL32 GAPDH AARS1 RBM19 FBL MMS19 OSBP CANX PGAM5 GEMIN5 KHDRBS1 CELF1 VAPA WDR82 XPO5 PEF1 STT3A SSB NOC3L RPS13 DDX17 RUVBL1 TCOF1 SCAF4 PPIL4 NNT GART IPO8 RRP12 GNAS FAU HNRNPA3 TFIP11 DCXR ILF2 AHCY RPL13 DIS3 PRP4K HSPA1A ERCC5 GCN1 ZNF536 PRKAR2A UTP18 WDHD1 MCM6 RPL37A ABCF2 RPL38 PRPSAP2 PALLD BBX ACO2 PSME3IP1 MYH11 LARS1 RPN1 SAE1 NCAPG MDC1 E2F8 SF1 RPS10 TCERG1 KIF11 FAF1 SCO1 ECI1 ALDOA RRM2 EIF3L SRRM2 RAB5C POLR1A GPI TRMT1L TKT RPL39 SUGT1 LMAN1 KIF18B GNL3 OSGEP RPL27 ASXL2 CKB HDHD5 TSN PUS7 SPAG7 WDR3 PTBP3 TTLL12 TMEM165 CAND1 POLD1 TYMS RPS17 RAB10 TTK TNXB SMARCB1 EPCAM RANBP1 COPS7B TPI1 ZGRF1 BMS1 EZR PTPN11 CD2BP2 SLC25A11 ACOT7 ERMP1 PNP DHX15 COLGALT1 DOCK7 LRPPRC HIRIP3 RIF1 GSTO1 CHORDC1 RPL26 UBE2N CTNNBL1 ERCC4 ADAR MTX2 RNASEH2B GANAB DDX50 MAP7D3 RER1 BRCA1 SMAD2 RPL23A DYRK1A NAE1 CAB39 WDR62 ZNF281 HTATSF1 RAC1 RPL34 XRCC5 CKAP5 TBC1D15 RPL35 COQ8A EEF1G KHSRP DNAJB1 CUL1 PABPC1 CKMT1A ANXA5 ELAVL1 RPRD2 PYGB ARPC1B RPS23 HNRNPF CNOT11 USP36 PSMD11 GTF3C1 ZFP1 HPRT1 MSH2 UTP3 TP53 NONO PSMA4 RBM39 MAZ RPL3 DENND5B RPL17 SEC24C EIF3C BSG RPL35A NPM1 SPAG9 PTPN9 HBB CENPV ZFP82 WDR43 PGM3 ANP32B CHMP4B GFPT1 TXNL1 PMPCA DDX56 RPS4X AP1B1 MAPK9 ZNF512 SFXN1 PGK1 RPL10A NSFL1C KIF23 NOC4L SMARCAD1 ACTR1A WDR36 URB1 PHB2 TIMELESS GTF2B LAS1L UIMC1 PFKP BAZ1A MYH10 HNRNPL HNRNPA2B1 SUPT16H ARGLU1 SF3B6 RRP8 PCK2 HUWE1 PHAX SET SFPQ EEF1A1 SRCAP RPL4 AP3S1 CPSF7 RBBP6 CYRIB HSPD1 BCLAF1 CLSPN SMC2 FKBP5 DIP2B SEC61B CHAF1A TIMM44 PRKCA SLC25A5 H1-4 RCL1 ALDH18A1 ZMYM4 BCAP31 AP1M1 ARCN1 SART3 DNMT1 ACLY RAB18 PCID2 EIF4A2 DDOST CFAP20 RPL14 CNOT3 GCFC2 SMS SDE2 IBTK MSN NAMPT NAP1L1 KIFBP LARP1 CLIC4 CCNT1 SETD2 NME1-NME2 GLUD1 EBP HNRNPM GNPDA1 SSRP1 SNRPB2 CDC42 PDCD6 ALDH7A1 ELP3 CDC37 VDAC1 IQGAP1 PPP4R3A SLC3A2 CAP1 PWP2 RCC1 NGDN FTSJ3 COPS7A GTF2E2 MAK16 SLC4A1AP EIF4A3 DPY19L1 NKRF EIF2A UBE2S DHX16 VIM GDI2 AKAP1 CORO1C YARS2 STX7 ATP6V0A1 KDELR2 DDX5 UBFD1 PDS5A RPL29 PPM1G KIF4A CCAR2 EEF1E1 RPSA GTF3C5 RBM10 HCFC1 PAIP1 PREP RPAP3 PAF1 AGK DDX55 NAA25 TXNRD1 YWHAQ ARHGEF2 TOMM20 ATAD1 CROCC CRKL H1-10 ELOB BSN MATR3 PFAS PSMB2 ZNF629 AP3B1 ESYT1 SUGP2 COG1 NACA DNTTIP2 XRN1 AATF EDF1 ARL1 NLE1 ATP5F1B FKBP8 MCM7 DEK PSMC1 GTPBP4 RUVBL2 BTF3L4 ZFR C1orf35 BZW1 FLOT1 CSTF3 ATP6V1A SLTM SYNCRIP SNX5 TFDP1 HSD17B12 ATP5F1A PPP1R10 PPWD1 STAU1 DLD MPC2 AAAS PSMG1 NOL6 KNOP1 IPO11 CNP RRM1 MAPRE1 SON DDX52 ZNF512B PSMD13 NEDD1 ORC3 KATNAL2 PDIA6 GLO1 CCT3 HSP90AB1 DNAJC19 SLC25A6 TFAM MTHFD1 CBX5 TMEM14C MYO6 JAGN1 USP7 CCDC47 TRAP1 CSK NIFK LRRC59 PITPNA HNRNPU SMC4 PHGDH POLDIP3 YARS1 FHL1 PIN4 INTS1 BLMH XPO7 COPB2 PAFAH1B1 HIGD1A DNAJC7 RPS25 RPL12 U2AF2 ABCE1 COX4I1 SF3B1 GGH DARS1 DAP3 RAB7A KRR1 COX6C EMG1 TOP2B GATAD2B NIP7 HDLBP KIF5B VPS26A EXOSC7 XDH BCCIP XPOT HK1 IGF2BP1 USP14 RSRC2 GNAI3 COPS3 HSD17B4 AP1G1 SNRPE GNA13 TRIP13 CLTC RTN3 SSR4 TALDO1 RPLP0 PAK4 LEO1 DYNLL1 EBNA1BP2 USP9X HBS1L FRG1 CDCA2 RPS6KA6 LIN54 RAB6A STIM1 CACTIN HMGN2 RESF1 MDH2 MPHOSPH10 NPM3 BRD2 HEATR1 RO60 ZNF384 RPS5 ATP1B1 SNRPD3 PDCD6IP HNRNPUL1 STMN1 TAOK1 PDCD5 MAPK1 CBR1 RPL7A EIF2S3 SRSF10 RACK1 MCCC2 RRP9 HMGB2 PDCD11 NIPSNAP2 SLF2 RAD50 DPM1 WBP11 PRMT7 SAR1A DDX24 ACTR2 SLX4 CYC1 RPL8 PIAS1 EIF4A1 CLPB KPNA1 CDK16 NUP210 MT-CO2 RPS27 NUP85 ALDH3A2 PES1 CHAF1B SLC25A1 AP3D1 TJP1 IWS1 HNRNPDL NMT1 SNRPD2 TMEM97 HNRNPAB CCT6A SDHA NUB1 RPS18 ARPC3 PTPA RFC1 RPL24 NCLN ATXN10 PRPS1 PNN RHEB SEC61A1 DHX29 TRRAP DIDO1 GPALPP1 KPRP ZC3HAV1 ELAC2 TIMM50 RPF2 SRP14 CEBPZ ALDOC SERPINH1 BLVRA RPS24 ISOC1 SETD1A RPL36 NUP62 ADSL SERBP1 NSDHL XAB2 GYS1 TPX2 ARID4B EIF3M VRK1 TARS1 LDHB RSF1 PSMD4 PGLS RPN2 TLN1 TAF3 TSR1 SCAMP3 FLYWCH2 SUPT5H PLD3 MYH9 TSFM RPS19 YEATS2 SNRNP200 LANCL1 PSME3 QRICH1 RTF1 AHCTF1 RSL1D1 ACACA GSTM3 HDAC2 HDAC1 GOT1 RBM34 MCCC1 CNDP2 EIF5B SND1 ANXA6 MYBBP1A CNOT1 UMPS AIFM1 PRDX6 SMARCA4 GK S100A9 MTHFD1L MIF WARS1 IDE ZNF711 ATP2B1 CUL3 TPR RPS16 EIF4G1 APBB1 OLA1 ESF1 GIT1 HNRNPA1 NDUFS3 WDR18 RPL21 SLC25A3 CCT4 RBM42 UBA1 NSUN2 MCTS1 TMEM63A MARK2 CCNB1 SYNGAP1 FDPS GLS SPEN DOLPP1 TOMM40 PSMD6 AGTPBP1 TRIM33 DVL1 LTA4H NAT10 PPP2R1A KPNB1 AP3M1 ZNF451 SAMM50 EXOSC3 METTL16 TAF9B SRPK1 PRR14L PPP2R5D VPS45 COPZ1 CDK11B HMGB3 CUL2 NUP155 ZNF687 LSM4 RAB5B GOSR1 PRDX3 NASP STAT1 ACTN4 CSE1L IARS1 TWF2 TASOR FASTKD4 CHTOP MAP1B CCDC137 CISD2 EIF2AK2 CWC22 NME3 TUBG1 SRSF11 NOP2 XPO1 RPS7 KNL1 WAPL PSMD3 DPP3 CLIC1 IK SNRPD1 ZNF780A ILKAP ABCF1 ARHGAP1 SAFB2 RPL28 FLII RPS14 ARL8A MROH8 WDR70 CDKN2AIP OSBPL9 CHAMP1 EEF2 SLC25A13 HNRNPD ZNF638 UFL1 PSIP1 AFF4 YWHAE PARN MCM2 POLR3D CPNE1 TOMM34 EFTUD2 NELFE SRP68 MYBL2 NDUFAF4 SPCS2 PRKAG1 CGN RAB5A DKC1 LRIF1 H1-2 SNX2 NSD2 CA2 PPIL1 RAB1B TIPRL CHD8 H4C1 RANGAP1 TTF1 HSPBP1 SAFB DDX51 RPL11 BUD13 NCAPD2 MCM3 TMED10 EIF5A CYCS EMSY RPL13A MAPK3 NSUN4 TFRC NOL9 DDX3X MACF1 MACROH2A2 RBSN ISYNA1 RPL7L1 ZNF106 TEX10 GTF2F2 CYB5R1 NUDT21 PSMD2 CTTN SIN3A RPS20 MED1 BPTF TP53BP1 DRG1 AHNAK KDM3B CHERP ARFGAP2 MAT2A PPAN VAPB TBCB FASN MGST3 DDX6 FEN1 INTS12 DHX30 PSMA7 LDHA THAP4 CSNK2A2 HMGA1 BLM UROD

Column: mmc13.xlsx-SAINT_NT_SSRP1_vs_HEK293-PreyGene; mmc13.xlsx-SAINT_NT_Analysis_SSRP1_vs_NLS-PreyGene; mmc13.xlsx-SAINT_SSRP1_NT_Results_interact-PreyGene
Genes (1454): ASPH SLC4A1AP VPS45 DNAJB1 PGK1 CBX1 SETD2 SCAF4 PGRMC2 HNRNPU PNP PCNP RNASEH2B NCBP1 RPS27 VDAC2 TM9SF4 PCMT1 PCK2 MT-CO2 ELOB USP36 WDR36 SRSF10 ANP32B ATAD1 RPS4X GYS1 HNRNPR TIMM44 MYH9 ATP5PB TMEM165 COPB2 NME3 PSMD7 TMPO PDS5B SFPQ CDK1 USP9X CCNT1 TWF2 SHMT2 RPLP0 CCAR2 CHAF1B RFC1 EIF4G1 CAP1 PSMC2 POLE MTHFD1 PDCD4 BSN SRP54 ACACA WDR3 ZNF106 GTF2F1 SMARCA5 SNRPD3 DARS1 MKI67 RPL13 RPL37A HSD17B12 BYSL TRAPPC3 ATP1B1 PRPF8 CBX3 DVL2 AAAS PPP1CC NSF MCMBP GANAB WRNIP1 PLD3 EDC4 GSTO1 TSN SEC23B RRP15 CAND1 APBB1 COIL SF3B2 TMEM14C EIF2S2 TMED10 TAF3 RANBP1 DIDO1 PRKDC SET SAP30BP USP39 CYB5R3 FEN1 NUP62 EIF5B BLMH G3BP1 ARFGAP2 WDR75 CDK16 LDHB IQGAP1 PSMD2 MYBL2 EPCAM HNRNPDL PSMB1 TUBB PREP HTATSF1 LRRC59 MLEC NAA15 CDC73 RPL30 DENND5B PPP2R5D PKM U2SURP ATXN2L RIF1 NUB1 RAB14 KIFBP MROH8 UTP14A NUP214 FLOT1 TUFM CDC37 YTHDF2 ATIC GNPDA1 PEF1 PRPF3 TSR1 SRCAP PWP2 BZW1 GPALPP1 WIZ ERCC1 RPS8 RSL1D1 PRDX1 RSRC2 PTPA KPNB1 ATP1B3 ITPR3 DDX20 CLASP2 TBC1D15 SEC24B KIF18B PPIA RRP12 WDR46 FTSJ3 SAFB SIN3A CNOT1 XRCC6 PSMD8 ADSS2 HBS1L TELO2 BRI3BP CGN ARGLU1 RAB1B FBLL1 CDIPT GDI2 CUL1 ACTR1A IDH2 MCCC2 ADNP CTTN STT3A PFKL EIF5A ALDH2 JAGN1 AP2A1 TIMELESS TOX4 CNDP2 RPL12 ARL8A LRPPRC FANCI SNX2 ATR MYH11 PDCD6 KARS1 PRKCA RPS14 GNAI3 LBR COPS5 ZNF384 ABCE1 EPB41L2 RPS26 CBX2 TARDBP GOSR1 SMC3 YWHAZ ELAC2 RFC2 RPS2 OSBPL9 EMC1 SYNGAP1 CDK5 RAB5C RPL5 S100A9 BRIX1 BCCIP MSH2 FDFT1 TIMM50 AP1M1 NLE1 RPL21 PCID2 EXOSC7 ABCF1 STAG2 CLIC1 HNRNPA1 CDK12 RRP8 SUB1 SUPT16H CLINT1 TEX10 HK1 EPB41L3 SEC61A1 H2AZ2 NSMCE1 CLTC ACADVL PIAS2 WDR18 PSAT1 PIK3C3 VAPB UBA1 HIGD1A HK2 XPNPEP1 CDC42 CHAMP1 GSPT1 CYB5R1 PNO1 SRP14 PNN NPEPPS WDR62 PMPCA MTCH1 MLLT6 PDS5A AHSA1 SEC61B KIF23 NIPSNAP1 MED1 SAR1A GLYR1 EPRS1 CHCHD2 RRP9 RACK1 UBE2M NOL11 TUBG1 CAPN1 TAF9B RPS9 PIAS1 RANBP3 TMEM97 FAM162A NHP2 RAB1A USP10 SMARCA2 MAK16 FAM3C ENO1 FHL1 SUGP2 IPO11 TPR HMGB2 PGAM1 ZNF687 EEF1G YWHAQ KRR1 COPS7B HNRNPL RBM42 ILF3 HNRNPUL1 ACTR2 AURKB NOC2L CSK RBM27 RPN1 SEC24C ATP2A2 PPP1CB ZNF512B GHITM RPS13 UTP18 HSPH1 NUDC PHIP FLNB RPL26 HDHD5 RTF1 BOD1L1 TRIM33 ZNF146 CBLL1 PAICS SAFB2 COX4I1 G6PD ATXN10 APEX1 RPL39 MACROH2A2 CKB IGF2BP1 ZC3H11A EIF3A TASOR APMAP HSD17B4 NUCLEOLIN ALKBH5 COASY MTHFD1L RRS1 ORC2 KPNA1 RPL7L1 HDAC1 RAB7A CRKL TRIM25 CRNKL1 CPNE1 FAU SDHA RPL32 RUVBL1 SFXN1 ZNF280D L3MBTL3 UBAP2L PAF1 KPNA3 IFIT5 PES1 MRTO4 PGM1 ELP3 ING3 ME2 TMX1 TTLL12 BRCA1 ZNF207 TRMT1L DLD WAPL PSMB5 HNRNPF EFTUD2 CEBPZ SNRPD2 ESYT1 ARF4 TMEM63A GPKOW DYNC1LI1 NDUFA9 EXOSC3 PYGL NOL8 ARPC1A PA2G4 EIF2AK2 MGST3 RPS25 KIF11 ATP6V0D1 DAD1 ZFR LETM1 BRIP1 APOO GCFC2 PPWD1 UBLCP1 RDH11 SDE2 CTNNBL1 DDX41 TFIP11 COQ8A MAT2A CHERP CCDC137 SNRPB NOP2 SCAF1 GGH CNOT11 DDX17 MPHOSPH10 SNRPA PRPF31 EIF3K WDR43 SLTM BZW2 RNPS1 ZNF711 HMGA1 TJP1 ALDH18A1 TWF1 PPP4R3A KATNAL2 HNRNPA2B1 EIF2S3 POLR3D MTREX NKAP RPS18 SPTBN1 DRG1 ARID4B HIRIP3 PSPC1 RTN3 H1-2 TAF15 KPRP JUP NSUN4 HSP90AA1 ELAVL1 IARS1 HMGN2 KIF20B EIF2B1 AP3M1 SLX4 RPAP3 PRKAR2A FUS KPNA6 PAIP1 CDK2 ETF1 STAT1 TOP2A LMAN1 ANXA6 BSG TALDO1 DNAJC7 DYRK1A NGDN GLUD1 NOL9 SRPRA SART3 RPL6 PFAS PUS1 CKAP5 RCL1 DDX50 EMSY API5 TRIM28 UTP20 HDAC2 DOLPP1 EIF3F DKC1 RBM17 KDELR2 UBN2 NOP14 MYO6 BLVRA USP14 GIT1 CMAS RPL22 PRPF4 XRCC4 ARF3 CAB39 CBR1 PSMA4 TRAP1 USP7 MPDU1 PDCD11 SNX1 MOB1B NARS1 RNH1 AP3S1 SLC25A11 RAB9A SRSF11 RBM19 MDH2 PAXBP1 PUM3 DDX52 DDX21 EMG1 ATP5MK DNAJC19 DHX16 PSMD13 NEDD1 RPF2 PDCD6IP FIP1L1 STX7 TUBB4A VPS51 MIF ZNF318 SPAG9 CLPP SNRPE ATP5MF STAU1 RPS3 MAPK3 NPM1 HEATR1 LYAR ALDOA SLF2 TXNRD1 PARN CORO1C METTL16 MTA1 NUDT21 NOC4L SPCS2 CMBL GTSE1 RPL7A USP24 TBCB PYGB GLO1 NELFE COPS3 MCM7 LSM4 MORC2 ACTR3 RAB10 PTPN11 DPY19L1 RPL8 IPO7 GEMIN5 TSFM COPA NKRF BTF3L4 RECQL SSB COPS2 BCLAF1 GPATCH1 AIMP2 EMC4 WDR82 UMPS GTF3C1 ALDH3A2 COPS7A SURF4 CAD DEK PFKM RAB8A HSPA4 TCERG1 COPG2 NSRP1 RPL19 SETX SETD1A UIMC1 BMS1 CHAF1A GART RPS6KA6 CLIC4 AATF CARM1 MDC1 TPX2 DHX15 CYC1 CAPNS1 PPAN IPO4 LUC7L3 PRCC SLC38A2 ATP6V0A1 MTDH VDAC3 GTF2B ATRX IQGAP2 ARID1A RRP1 POLA1 SNRNP200 CELF1 NDUFS7 ZFYVE16 CFAP20 SRPRB VCL ANXA2 UQCRC2 DVL3 GNL3 XPO5 ZNF280C CCT6A THRAP3 CLSPN ALDH7A1 NOP58 PRP4K DDX27 STIM1 VPS26A SFXN4 EBP SMARCA4 RALY PRMT1 RPL11 ILF2 RPS10 TMED9 TARS1 IMMT UROD SLC3A2 RPL10A CFAP91 GAPVD1 CDKN2AIP CCDC22 ZRANB2 TNXB RAD50 FARSA ESS2 DPP3 ATP5MG PABPC1 MACF1 NAMPT RPS15 RBM14 PGD PGM3 SART1 AGTPBP1 DHX30 EIF2A CUL4B XRN2 ATP5F1C RPS23 AP2A2 VDAC1 DDX24 LEO1 REEP5 RER1 FDPS PRPF6 VCP NFRKB EEF2 SLC25A3 HNRNPAB HMGB1 CYCS BOP1 NIFK SRRM1 BCAP31 CNOT3 PTRH2 CISD2 NAA25 SLC25A5 UBFD1 SAMM50 RPS16 ABCF2 PC PRDX3 NDUFAF4 POLD1 KHSRP FXR2 LARS1 ANKRD11 MTX2 RBM4 MTCH2 EZR AGK KDELR1 PFKP SMC2 OGFOD1 LAMP1 PSMD6 PHB2 SAE1 ATAD5 PSME3IP1 ARPC1B WARS1 ATAD3A EMD PSMD3 PUS7 PAK4 TBL3 GNL2 XPO7 ZNF250 HNRNPA3 VAPA RPL36 SMAD2 SLC25A4 PSMA7 EIF3B VAT1 SYNCRIP PHGDH PSMC1 RBMX ZFP1 PTPN9 HACD3 NONO NSFL1C HUWE1 GOT1 HSP90AB1 TMEM33 ANXA7 PLS3 COPZ1 AARS1 AHNAK SEH1L KDM3B ATP5F1A XDH TNPO3 THAP4 PPP2R1A TRIP13 PSMD11 TCP1 FBL NOL10 DDX23 SF3B1 RPRD2 URB1 SF3B3 ARPC3 DHX9 XPO1 PSMB2 KHDRBS1 YBX1 SF3B6 CHD2 PPP1CA NDUFA13 CSNK2A2 TP53BP1 RPL34 AP3D1 KPNA2 CAPZA2 PGM2 PSMD4 PKN2 IRS4 MAPK9 AIFM1 TMCO1 PRMT5 DDOST TMEM43 FRG1 COXFA4 VARS1 CDK4 PALLD CCT3 CNN3 RPL38 LAS1L PDIA6 CDC42BPA RAB5B CENPV COG1 WDR70 CDK13 SLC1A5 AP3B1 ATP5PO CUL3 AHCYL1 ZFP82 PPP1R10 WBP11 ZMPSTE24 MAP7D3 RPL15 ZGRF1 PCYOX1 SF1 FKBP8 NVL RSF1 SLC25A13 NAT10 NOC3L NUP93 DDX3X UBA2 FKBP5 GFPT1 POLR1A BTAF1 PRPS1 RBM15 RPL31 ZW10 MMS19 ECPAS ATP5F1B NAE1 ARCN1 IGF2BP3 SSRP1 EHMT1 ARPC2 GK C1orf35 BCS1L AHCY GNA13 RPS7 ASS1 NT5DC1 TOMM40 RCC2 LIN54 EIF4G2 RBSN TOMM34 MGA PSMD12 ATP1A1 DNMT1 PGLS UFL1 IPO8 NELFB TIPRL LTA4H DNTTIP2 NUP210 IWS1 YWHAE TYMS PINX1 FARSB ISYNA1 PRMT7 RBM25 RPP30 SLC25A6 ERCC5 GATAD2B NOP56 XRN1 MCM2 DDX18 GNL1 RANGAP1 CCT7 ADH5 CPVL HSPD1 TFRC TERF2 PSME1 TFDP1 KIF3A ERCC4 MSH6 RPL14 RPL23A PLRG1 EIF3C HACL2 OBI1 RBM10 RBM34 PTBP1 ZNF536 MCM5 UBE2N MAPK13 MDH1 NUCKS1 GTF2A1 U2AF2 ZNF780A OLA1 GAPDH CSTF3 CUL2 TAF9 OCIAD1 ASXL2 YKT6 TOP1 LCP1 EEF1A1 RFC3 MRPS27 AP1B1 SRPK1 RAB21 RAC1 RPL3 PPM1G CISD1 FAM50A ZNF451 SPEN RFC5 HNRNPC DDRGK1 RRM1 RESF1 MPC2 HSPBP1 RPSA CPT2 TOP2B HSPA8 RPS5 SLFN11 BLM PITRM1 PRPF38A KNOP1 CCNB1 EPHX1 RPS19 ASNS SLC16A1 RPS15A OPA1 UTP25 H4C1 XRCC5 PRKAG1 ACTN4 ACIN1 MOGS ARHGEF2 PLCG1 EIF3L SORD TTF1 AFF4 GTPBP1 CHD4 PDIA4 LANCL1 PRR14L MYH10 DCPH1 ATP2B1 HCFC1 ARL1 TEX30 CHD8 RPL35 CTPS1 NCAPD2 CSE1L SCAF11 BROX EEF1A2 ZMYM4 DYNLL1 TKT SALL2 ANXA5 TUBGCP2 COL27A1 MAPK1 NCAPG NCLN SLC25A1 TAOK1 MARK2 EIF3M CYRIB TOR1AIP1 UTP3 LPL CAMK2D ERO1A OSGEP EIF3D CCT4 EIF3E DDX51 H1-4 SLU7 NCAPH TCOF1 MCTS1 AHCTF1 DRG2 SERBP1 LYZ RO60 POM121C RPS11 ADAR CDCA2 CANX HNRNPA0 POLD3 EIF3G SMCHD1 HAT1 DHX29 MAPRE1 RP9 RPN2 DNM1L FASTKD4 ZNF512 TPI1 CACYBP VPS35 GTF2I BAZ1A CA2 INPPL1 LRIF1 UBE2S CNP VRK1 SMARCAD1 ZNF281 ACOT7 MRE11 SRSF5 GOT2 DDX55 PRRC2B SNX5 NBN GTF2F2 TIMM23 PITPNA ZC3H14 SON PCCA CWC22 SCML2 COPB1 ASCC3 NIP7 NUP85 AKAP1 MYBBP1A HNRNPD NUDT19 NUP153 HM13 POLR2B METTL1 MCCC1 RPS20 CHORDC1 ARF5 NDUFS2 MAP1B NCOR1 YEATS2 HBB MAP2K1 LARP1 GPI SRP68 RBBP7 NCKAP1 ORC3 AAR2 MAZ VIM PAFAH1B1 RAB3GAP2 STMN1 ZNF638 PDCD10 CPSF7 HSPA1A CCT8 NSUN2 SNRPB2 SUPT5H MTA2 CFDP1 JPT1 PITPNB HDLBP SNRPD1 CTNNA1 NNT RPS17 SSR4 RAB6A CENPC LEMD3 NPM3 CBS DARS2 QRICH1 BPTF KRI1 RPL24 RPL9 PPP2CA DDX6 MECP2 SF3A1 ERLIN2 CALML5 NIPSNAP2 OAT EBNA1BP2 DYNC1LI2 PGAM5 PHAX RPS3A RAB29 ISOC1 HLA-A DDX56 SERPINH1 KIF4A RAD51AP1 COX6C PARP1 DIS3 ACO2 TTK FLYWCH2 SNX6 TP53 MCM6 EIF4A3 GNAS MSN QTRT2 ACLY RPL13A KNL1 LDHA TRRAP EEF1E1 XPOT AFDN CACTIN SRRM2 DCXR SNRPA1 CD2BP2 PPIL4 HNRNPH1 DPM1 RNPEP MPG DDX39A HDGFL2 IBTK INTS1 CCDC47 RPL35A DNM2 RBBP6 LSS PSIP1 EIF4A2 ALDH5A1 NACA INTS12 FLII ESF1 RBM20 XAB2 SMC4 PREX1 BABAM2 RPL18A NDUFS3 SMARCB1 LMAN2 NFATC2IP CHMP4B TECR PTBP3 EIF4A1 GTF3C5 RUVBL2 MATR3 GSTM3 LIG3 THOC2 SEC31A E2F8 KIF5B ZC3HAV1 PIN4 RBM6 HP1BP3 NSD1 DIP2B BAZ1B DAP3 RPL17 ZNF629 SMC1A UNC45A GABPA RHOA GLS IK CPSF6 SCFD1 GTF2E2 TNPO1 CKAP4 PSME2 FAF2 SCAMP3 JUN SEC11A KMT2A ATP6V1A RRM2 RPL29 ECI1 IPO9 CROCC VWA8 FASN AP1G1 RAB18 CKMT1A BBX PTPN1 CWC27 DDX42 PSME3 ERMP1 MACROH2A1 RPL4 RPA1 RPL18 BRD2 HMGB3 GTPBP4 IDE DYNC1H1 SUMO1 CHD1 GPATCH4 TOMM20 DDX10 NSD2 SMS NAP1L1 CDC5L RPL7 POGZ PCBP1 SRSF3 SEC63 RBM39 RAB5A FAF1 HLCS FLNC POLDIP3 ARHGAP1 ADSL FLNA NUP50 ACSL3 SND1 RARS1 H1-10 YARS2 SEC22B DOCK7 CCT5 SCO1 NUP133 MCM3 NAXE NMT1 TLN1 SUGT1 RRP1B EXOSC10 VTA1 PSMG1 WDHD1 EDF1 CTR9 RHEB CBX5 RDX NASP FASTKD2 PAPOLA MCM4 ILKAP SNW1 HARS1 DVL1 ALDOC EXOSC9 PPIB RPL28 CDK11B TFAM TXNL1 MFAP1 RBM28 THUMPD1 PPP5C PHB1 RCC1 ERO1B RPL27 NOL6 YARS1 BUD13 YTHDC2 NSDHL SF3A3 PRPF40A OSBP SMU1 HPRT1 SPAG7 PRDX6 PRPSAP2 DDX5 CCT2 PHF3 TAGLN2 COLGALT1 SNF8 CPNE3 GCN1 DNAJA3 NUP155 PPIL1 RANBP2 RPS24 PDCD5 CLPB IPO5 AGPS RPS6 PFN1 HNRNPK HNRNPM CHTOP
